Gene lists read by software from the paper's tables and supplementary files (Rummagene). Names were converted to human gene symbols, whatever the organism studied; row order is not kept.

Genes (8): BRCA1 ERCC4 ESR1 LIG4 MSH6 NR3C1 RAD51B WRN
Column: 11060_2023_Article_4472.nxml--Gene_name
Caption: Table **3**  The association between SNP allele (AA vs other) and change in IQ scores between low (< 90) and high (> 90) IQ groupsFocal, AALIG4WRNNR3C1ERCC4RAD51L1BRCA1ESR1MSH6

Paper: PMC10638163
